Gene lists read by software from the paper's tables and supplementary files (Rummagene). Names were converted to human gene symbols, whatever the organism studied; row order is not kept.

Genes (2385): USP39 KCTD12 DMD FAM162A KIF23 RAD51C BRICD5 SESTD1 GFI1 CDCA7 HNRNPA1L2 ARLN SSPN NOL3 RABAC1 ANXA3 TUBA1A MCM8 IDH2 TNFRSF14 OSBP2 FBXO45 HHAT PRMT3 BCL2L1 RAD54L GRN B3GALT4 SPAG4 TRAPPC6A B3GNT9 ZNF93 RHBDF2 DOK3 DNA2 SLC30A4 SRSF7 SERP1 HSPD1 MACO1 ACTR3C TACC1 KIF3C STC2 TNFAIP2 ST3GAL5 VIM SIPA1L3 BCL6 GON7 PIK3R6 CMSS1 UNG BLNK CISD3 SLAMF1 BCL2L11 ABHD3 SLC37A1 LCORL KIF20B SULT1A1 CHRNA5 RNF103 NOD2 USP13 MYEF2 TXNIP SEPTIN8 PLSCR1 KCNQ5 TOMM40 MTBP JADE3 GPX4 CENPL NAMPT CYBA TRPM2 THAP8 ALOX5AP P2RY11 DISC1 NUSAP1 EIF2AK2 MAP4K3 SDC1 CCNB1IP1 CHST10 MYO19 NEU1 SUSD1 ZNF257 NEDD4 PINX1 H4C8 FCGR2A ATAD2 EOGT RAB33A SLC29A3 H1-10 TSC1 ESCO2 DONSON FAABTP TTK SNX9 SLC25A37 BRCA1 CKS1B SCNN1B OST4 PRKAR1B CYTH4 MBOAT2 GK SNRPD1 ZNF470 ALDH1B1 NME7 ZDHHC11 ZNF714 P2RY6 MSI2 ETV4 EMILIN2 IRF9 NCMAP BTG2 SORBS2 CCDC171 MRTO4 CENPM RPSA2 CIP2A SEC31A ZNF501 ZHX2 DEK EXOSC8 SVIL AKT3 ERN1 CR2 LAP3 RPIA HAUS5 RWDD2A SYPL1 PDCD11 APEX1 NOP56 RPF2 B4GALT3 POFUT4 NOP14 EPM2A TAF15 CCT6A TTC27 DAPK1 EPDR1 MRPL1 ATG4A HACD3 ZNF681 FAR2 PAQR4 MXD4 CLMN JPT1 DUSP14 MET SLC30A7 XBP1 CEP15 SOCS2 ARHGAP11A MBTPS1 IQGAP3 MT2A ABHD8 TIGIT BEND5 GPATCH4 TXNDC11 ATP12A POLD1 NBEA ITGAX HCN3 NUGGC EBP TBC1D19 PRR11 RFC4 SMPD1 ATRN CUL7 RRM1 FKBP11 TCAF2 MAP2K5 CACNB4 SUV39H1 PPP2R5B SESN2 SP110 EXOC4 MEF2D ARHGAP19 PCYOX1L GAR1 CORO1A STEAP3 BCAS1 RPS10 TUBB2A SLC9A7 BATF2 SLC37A4 HEATR1 PLPP5 ACTG1 LAPTM5 CDCA5 TAF9B GOLPH3L XRRA1 YPEL3 ARG2 FAM107B TFEC DCLRE1B CHMP4C TRIAP1 TIPIN TMEM97 BCAT1 LRPAP1 ITGAM H2BC5 TFRC MCEE IRF7 LAT2 CDH17 CCNF MCM4 GLO1 LRRFIP1 LMAN1 CSKMT CHEK1 TWF2 JDP2 B9D1 CLCC1 TMED9 PFN1 LCP1 ANKRD12 DGAT2 MOB3C TSPAN31 PGK1 DLST GNGT2 ADA2 ELL2 SLAMF7 CCNA1 FKBP2 MRPS28 SNAPC1 CDIN1 DNAJB9 ARF4 TFAM BACE2 GZMB KCNC3 HAUS2 VDAC1 POLD3 GTPBP1 IGFLR1 RARG SKAP1 AKAP9 ITGA2 PER2 WDFY4 PGP UBE2J1 HSPA13 ZNF736 DORIP1 MINAR1 GADD45A CCND3 CPEB2 DNAJB6 CORO2A RETREG1 ARFGEF2 BYSL MAGED1 KCNA3 WNT5B ACADVL TMEM263 KIF14 CFAP20 FCER2 CD80 KIZ CENPQ FIS1 RBL1 HAGH DDX39A IMPDH2 MAGED2 PSMC3IP AASS RAD51AP1 TUBA1B PLK1 DHX9 FANCC TESPA1 MPHOSPH6 WIPI1 SESN1 GOLGA2 MOXD1 MINDY1 TLR7 TM9SF2 LRRK1 SQSTM1 HSPBP1 RAB5B KIF5C WDR54 TNFAIP3 TMEM67 ANXA9 DNMT1 CASP1 HOOK1 TRIT1 PDE3B ATF5 LARS1 RFX2 ATP6AP1 ZNF850 GSTCD CEACAM21 BZW2 BTN3A2 RUBCN CBX2 SLC1A1 BBS7 XPO6 PRPS2 SRGN SCARB2 ZCCHC2 TAGAP CHORDC1 PITHD1 TECPR2 SYNGR3 ANKDD1A AOC3 HHEX SMPDL3B ARL13B IPCEF1 HDLBP AFG2A EIF4EBP1 NPM1 ATIC ZNF439 H6PD IPO11 TKT CTH RIMKLB POLQ GTF2IRD2B TAPBP EMP1 XAF1 GPRIN1 SHROOM3 RNASE6 MTCL2 KLF5 ANP32E NAP1L5 ORC6 DDIT3 PIK3CD NOLC1 SH2B3 HDHD3 SCAMP5 NFKB1 URB2 PUM3 ZBTB38 MAN1A2 ABCF2 TMEM80 BRIP1 WDR76 BIN1 DEPDC1B EEF1AKMT3 INSR CYP2U1 KANK1 SLC26A4 XRCC3 DNM1L EMG1 PAICS MELK UBE2L6 FASN RPN2 PRRT3 ST3GAL4 CERCAM CDC45 CTSZ STK39 ADD2 MAP4 SEH1L HMGB2 LRRN2 IFNAR2 ITFG1 ADAR KLHL18 KLHL24 LPAR6 PAXIP1 OCEL1 TTC39C ARL6 POLA1 HEXIM2 CDC123 PRDM15 ISG15 ZFHX3 CD96 TNFRSF11A PELI1 NSMF SLC20A1 PHLPP1 VPS36 TNFRSF8 CACNB1 LTA OSM UBE2C GOLGB1 AMPD3 RAD1 KNOP1 ALKBH2 L2HGDH PDLIM7 ZNF443 MBP HSPA4L CBFA2T3 LRRCC1 PRICKLE1 NIPSNAP3B TYMS PLCXD1 CDC7 CEP89 HTATIP2 GPI HK1 DNAJC9 OAS1 ADCK1 NAE1 ACOT7 CNN2 TRIM69 ZCCHC24 ATP8B4 DTD1 SPAG5 RAB40B SEMA7A CXCR4 LSM11 TOGARAM1 CELSR3 PLCE1 ACBD4 ATP6V0E2 SFXN1 TACC3 XRCC5 HPCAL1 FOXO3B LY6E PPIH CEP78 TCIRG1 LMO7 RUVBL1 RAB11FIP1 SCPEP1 MAGEH1 MYO1E IPO7 YWHAH ADSS2 VAMP2 NCOR2 MYO1G E2F5 FBL EVI2B BHLHE40 TNFRSF10B DDX60L CEP55 HERC5 ABCC2 EXOSC5 N4BP1 NUDC MCM10 POLE JUP WFS1 YPEL5 PHF11 INHBE OSBPL2 C2CD2 LMCD1 CCT4 CAP1 HBP1 PATL2 PDE4DIP UMAD1 ZNF775 CPOX TMEM175 NXPE3 SGSM3 B3GALNT1 CFL2 JUN KCTD9 NUP160 TOR3A LYAR HLA-DMB CACFD1 ADCK2 NDC1 PRPF19 CDK2 PA2G4 CITED2 ATP13A1 EIF2B2 DLG3 TCEA2 CARD19 SMS ZNF519 TP63 TVP23C PARP10 CLSPN ZFYVE26 FUCA2 FCGR2C SLC2A1 MSRB1 DNAJC1 ITPK1 CENPU CSE1L IL32 C1QBP DHCR24 PLEKHN1 PGAM1 SHFL BANK1 ZNF232 TUBA1C NAP1L1 ANK2 JMJD7-PLA2G4B ACSS2 LARGE1 FAM3C PASK ALDOA PLK4 CHODL ZC3H8 NR2C2AP ENG CSF1 PBXIP1 ITM2C SP100 MAK16 SDF4 ARHGAP24 ENO2 CPNE5 ZNF92 SYNE2 SLC6A9 MON2 E2F7 CIMAP1B HLA-F DSE SOCS3 DNAJC6 SAE1 SEMA4D SPNS3 PCK2 ARL2 SELENOS FNDC3A NUDT14 SIDT1 ZNF287 BTBD6 KIF2A TXNDC15 GTF2IRD2 COL4A4 MCM7 ITGA6 PLK3 FAM81A ASNS TP53 RBMX NMRK1 IFRD2 WDR1 B4GALT5 DNAJC10 KIF11 TSHR ZBTB22 SLC15A2 PSAT1 NUP85 LMAN2 SOCS1 TADA2A HTR3A MBNL2 ABCA5 FBXO16 CENPF CENPV GBE1 GOT1 ERGIC3 PARP9 PRR5L DEPP1 PPM1L BAIAP2L1 RNF215 ABCB9 RASSF3 CLIP2 TXN TBC1D1 STK24 CACYBP PIR VPS54 ANKRD13B PLAGL1 EME1 ITM2B SAT2 OLA1 PXMP2 WDR90 EHMT1 PIGW PNRC1 CCT7 FABP5 MAP4K4 CTBS MED13L LAMP2 UTP20 SSR3 N4BP3 PLAC8 MTAP RBBP8 ARRB2 LMF1 VDAC3 MTFR2 SPCS2 TBCC SCIN NATD1 ZNF418 ETV5 COPG2 MTHFR MVP ZNF823 PFAS SLC47A1 BFSP2 ACSF3 APOL1 CENPK STARD5 IRAK1BP1 BATF3 MARCHF8 MPZ ENTPD4 WDR12 TBC1D31 UNC93B1 ACAA2 HLA-A SOX4 CLIP4 FANCE FAM117A CFAP418 MRM1 PPP2R1B PNOC ARMCX3 DOK1 PTMA CHIT1 PRDX3 ZNF841 FRZB KLHDC7B MSANTD3 TUBB2B DUSP10 ATXN7L1 GLMP POP1 GRAMD2B HABP4 MTHFD1 SUPT16H IFITM1 TCEANC SCRN2 PGRMC1 CBS CFAP36 RALB SF3B3 TTC21A RCC1 C15orf61 CHML DDOST ERLEC1 IL23A GBP3 RNF183 NABP2 RFC3 P4HA2 WDFY1 SAR1B CNKSR1 GRPEL1 RILPL2 ICA1L PLEKHG1 C1orf35 BCL7C SERF2 HMMR PRIM2 VILL DBP HPSE IL13RA1 ANP32B DTYMK PPFIA3 GPR68 FARSB NOB1 FAM234B STIP1 WDR4 AICDA GRAMD1C FRK EVI5 TPD52 RIGI RRP15 RPS2 SMIM14 SLF1 CDC20 TOPBP1 MCC HASPIN CDNF RIOK1 TPM4 RBM47 TRIB3 IPO5 PAQR8 EPHB1 HOMER1 ADCY3 MSC NRGN NT5C3A CD27 HNRNPC DHX58 TMEM258 GUSB TRAM2 CCDC138 HHLA2 LMBRD1 RPL39L POC1A ARSA ALYREF RHBDD1 CNOT6L CAMK4 CD70 PGAM4 NOCT KIF18B MCAM PACRGL SPSB1 KCND1 PPFIA4 LAX1 FANCI TSPYL5 LRPPRC PPAN WASHC3 IL10RA THAP2 RASSF6 HDAC5 ASF1B EPSTI1 ZNF425 RUMY3 HROB PDIA4 TLCD3A LRP8 TCF19 COMMD3 HEXD RSPH1 PMEPA1 TMEM170B HAUS1 TMSB4X CTSB LAMA5 FYN RSAD2 P4HA1 TIMM50 CFAP54 DNAJA4 PSTPIP1 MNMIP1 ADAM22 SLC7A1 APBB1 EDEM3 CDCA4 ITGB1BP1 GOLGA4 STT3A ZNF226 ARFGAP3 SIL1 PAWR IRF8 SWT1 GALNT2 CTC1 MARCHF6 TMEM44 TIMP2 ADISSP SEPTIN11 KCNN3 YEATS4 NAA15 RTN4 ACTB SUCO ZFP36 MT1E TMEM131L LRR1 N4BP2L1 LY96 FANCB TEDC1 CRY2 SKA3 TRAF3IP2 FANCA PEX11A DENND5B KYNU NAB2 FLNA GAS6 RMI2 RENBP HACE1 HSPE1 TMEM45A FBXO41 RANGAP1 GMDS NUP58 TRANK1 ITSN1 ORC1 RGS9 FIGNL1 BID TRAP1 HOMER3 PPM1M SPINT2 AURKA CCL25 USP1 ANKS6 VSIR H2BC21 TEP1 CISH HFE C5orf34 IL4R S1PR1 PHF1 KCTD21 MIB2 MFSD2B ANKRD46 DPCD DUSP5 HLA-DOA HMGN2 CYP1B1 HMGXB4 DCBLD1 KCNMA1 ATL1 RAD9B PRIMPOL SAMD12 SLC68A1 TMC6 ARPC1B ITM2A DUSP4 ZNF860 RECQL ABCA1 ATM TIMM8A PRDM8 MBD2 ANGEL1 GSTM2 KSR1 MX2 GOLGA8R SYNRG LGALS9 CADM1 PLCD1 CCDC32 HELLS CCDC117 SERTAD2 NASP SNTB1 GM2A TRIP13 UBA7 MSH6 SPCS1 PDK2 SEL1L3 SLC25A17 IFITM3 CCS CDK2AP1 CCDC159 RAB3D NUCB2 KDELR1 DIAPH3 MGST1 TPM3 CD83 GRPEL2 KATNAL1 EDEM2 SIGMAR1 NOMO2 DESI1 PPM1G REPS2 IFI27 NBPF10 SMOX MYOF CMTM3 PTDSS1 CDCA7L TIMM10 IL4I1 NUP93 RIPK3 EIF5A2 TPST2 AAK1 TJP2 ZYX RGS14 MAPKAPK3 POGLUT2 NSF RTTN MCM3 NUTF2 PDE7A SEC61B RTL6 SLC35E2B C4A B2M ST6GALNAC4 AP1S2 CCDC186 CALU PEG10 TAGLN2 HSPA9 ZNF43 IRAK2 BTN3A1 FNBP1L ATAD5 ATP2A3 TSHZ2 AFF1 VWA5A ENO1 FOXM1 HARBI1 LRFN4 ZBTB42 RAD18 OPN3 ANKLE1 GSDME OS9 SIGLEC10 SLC16A3 SAMD9 PPP1R2 GNS TXNDC5 SAMHD1 THOC1 HRAS PIGA SLC17A5 SSR1 TM9SF1 AP2B1 IFIH1 DHODH RIPK1 KIFC1 SLC6A6 FCHSD2 FAM216A FBH1 P2RX1 NCKIPSD NECAP2 TMEM208 PCNA CREBRF ATXN1 DIPK1A PRSS16 DLGAP5 ZNF852 DDX21 PPP1R14B KLF6 C19orf38 SLC7A11 SLC33A1 MAPK11 RHOG IFI27L2 PANK1 COQ2 MRPL39 CENPP CBLB EPOP ATF3 TMEM231 HMOX1 SPECC1 TMEM59 MARK1 SRPRA SORBS3 SWAP70 MYL9 SLC33A2 LBH TNFRSF1B NUAK2 CCND2 NDST1 CCT2 GBP1 DHFR ACP2 SPCS3 MIA3 LCK GALE RANBP1 EXOSC2 OSTM1 TONSL PCLAF IQCC CAV1 LMNB2 IDNK CDH1 UBE2T ARL6IP5 EXT1 SNX22 DNAJC3 AKAP13 SEC24A CIITA RNASEH2A USP18 TMT1A DPP7 KIF15 WDHD1 EPHA4 TMEM237 DRAM1 TP53INP1 RUMY2 BAZ2B CKAP5 GAPDH ZNF30 IFI6 BHLHA15 PACSIN2 EGR2 NGLY1 TK1 LOC102724971 SPIB KIAA0513 PHACTR1 IGF1 POLR2E DTL SLC25A13 KCNA2 OSBPL6 GIPR TRIB1 PDIA5 CD38 IL21R LARP1B ZNF70 AP3M2 SLC19A1 UNC13B TRIP11 GLUL TMEM106C TMEM150A SH2D2A ATRAID ZNF726 ZNF367 EIF2AK3 IGL MAPK12 HNRNPAB TMEM129 MST1 CTSD C4orf46 AP1S1 CYB561 ZMAT3 ESR2 CHAF1B TPI1 GART PCMTD1 NBEAL2 DDR2 CORO1B OAF CPED1 CHMP5 STAT4 SYNJ2 FKBP14 RMI1 MAD2L1 KIF2C NPC2 TTC39B C1orf115 CD84 PFKFB3 NAPA KLHL6 BCAS4 NFKBID HSDL1 HILPDA AK9 TOX2 PLEKHO1 SIK1 HNRNPA1 ZBED6 SAV1 FNTB FAM110A MTHFD1L INPP4A CRACR2B CCDC152 CHID1 HLA-DRA LAMC1 CCL22 TIAM2 SRPK1 POU6F1 NAAA MCUB XRCC6 FMNL3 PARP14 ULK2 PEA15 OBI1 IFIT3 DCK KPNB1 LRP11 PTCD2 FBXW7 NLE1 TMEM71 TOP6BL ARPC4 CHST2 PARP12 TARS3 F8 SPIN2B HDAC1 CDK4 SYNPO TRIM5 PLAAT4 MIPEP NOD1 RGCC EHD4 CHAF1A NCF2 RRM2 MVK ASB2 BMAL2 TTC22 SLCO5A1 TECTA FSCN1 DGLUCY ACSS1 NCR3 RREB1 GCAT RRP9 CTIF TMEM106A SPIN2A MUC20 VPS37B PRELID2 OGFOD3 DUS4L GINS3 EVI2A ABCB4 SRGAP3 JSRP1 ZWINT BICDL1 BIRC5 HGF TREX1 OAS2 ACSM3 PBK YBX1 AUNIP FICD LRP5 MYO1F XKR6 CCT5 XRCC2 ID2 MLXIP XYLB MIX23 VLDLR TMEM39A ZFYVE16 PIGT TPGS2 PPP1R3D WDR62 PGM3 HSP90AA1 ADAM28 ERGIC2 TEDC2 VAV2 MEX3D MSH2 NAT10 MYLIP RIN3 TCTN2 GLG1 H2AZ1 CDC6 CRYBB1 RAB30 CAPG THOC5 ALG11 RUFY4 GGCT KAT2B HNRNPA2B1 PRR5 UBE2F NUDT8 MCM5 NCOA3 IRS1 HID1 DDN EIF4A3 PPIA MRPL4 SLC37A3 DQX1 PSEN2 ERO1B ST6GAL1 LRRC20 ZBTB14 TFDP1 SNX10 CRYL1 RFXAP KCNK6 AFMID KIF20A ALG5 NUP205 CHST15 NECAP1 POU2AF1 CCL28 CENPW WDR81 PHLPP2 DARS2 BDH1 POLR3G ERGIC1 JAKMIP1 STIL GABARAP ACTN1 FBXL14 IFIT1 NR1D2 SPC25 GLCCI1 TBCEL TNNI2 ZFP90 FNDC3B CAPS MRC2 LILRB1 WRAP53 ELL BCL11A IL6ST PHF5A TMED4 DIXDC1 ORMDL3 DERL1 NHP2 RPGR TMEM140 HSPA8 RNF125 C3orf70 GNG7 ETS1 PIK3CG PPP2R3B SLC27A2 BCAP29 PUS7 WDR35 ZNF596 CPPED1 MAP3K10 C12orf75 AK4 ZBTB32 PHB1 PERP RAN HPDL RPGRIP1L FDXR PNPLA7 SLC29A1 C1GALT1C1 XPO1 SERPINI1 LRRC40 BLOC1S6 FAAP24 KLC4 FSD1L HLA-E RFC5 FHIP2B DAB2IP CSTF2 CISD1 LY86 GINS4 THNSL1 PNMA1 IFIT5 CNP CENPI HNRNPA1L3 CDC25A LAMP3 AKAP19 SYVN1 SPC24 HAUS6 HAAO GPN3 DTX3L LSM6 UTP25 CMPK2 SPATA33 FAM111B MAPKAPK2 GEMIN4 ZNF354C TECPR1 MRPL37 ADCY1 FOXO3 CHPF2 ZNF607 KDM8 PIDD1 FAM161A IMPA2 SH3BGRL MAP1B RAD51 HACD4 MAML2 TESC CLGN KCNAB1 TXNL4B FNBP1 LTA4H BSDC1 TNS3 NCAPD3 EPHB6 ZNF273 IMMP2L RASGRP2 TUBB4B MDH1 PRDX4 STK17A PSAP KIF24 PKM BRI3 PROSER3 EHD3 SERTAD1 NTRK2 NOL4L KIF18A C9orf40 PC SLC16A14 SLC44A1 PM20D1 TESK2 CENPE FBXO10 ZNF563 MBOAT1 MYORG AIMP2 KCNN4 ULK1 WDR77 SSR4 SLC35C1 VSTM2L PRCP UHRF1 POLR1G TBC1D32 IFT56 MIMS1 CCDC85C FUT8 HOOK2 TBCB LPIN3 RALGPS2 SHISA5 MACROD2 ZBP1 HELZ2 OXSR1 TET3 MRPL11 PGGHG EZH2 IL2RB FGFR1OP2 MX1 TNIK BUB1B SCYL3 PYGB MYDGF ABCA2 CDYL2 RALGPS1 ZNF486 POLR2H MTMR2 VASP NCSTN TOE1 PSPH MRPL13 GPC1 MYO15B PDRG1 C4B NRM CCL17 LAPTM4A DNAJC4 SETD6 CENPO ADK ZNF382 FAH RPN1 RUVBL2 SESN3 XCR1 ZNF793 FUOM FUT7 SLC75A1 CTSA MTUS1 CPEB4 HSP90AB1 TUBB FAM114A1 SGMS1 EEF1E1 SEC14L1 SSB SHMT2 SYNE1 COL24A1 PDGFRA AHR CEND1 LMNB1 WHRN ARL1 MTHFD2 TM6SF1 NUF2 CEP41 ARRDC3 NME1 DCC E2F8 MAK PIGX C17orf75 NPM3 CELF2 LPGAT1 XTBD1 HIVEP3 CD82 DERL3 FOXP4 IFI44 PARM1 HK2 NDC80 CSGALNACT1 TMEM198 SLC25A5 CD22 PRKDC C17orf58 BRIX1 IFT22 CD164 NUDT21 DOP1B TCP1 MCMBP ACAT2 ANKRD10 CDKN1B CSRNP1 ANAPC1 TRPS1 NEFH B4GALT7 KLF7 TLE3 HERC6 VMAC COQ3 SPHK1 BMP6 CNR2 MSL3 SLC4A7 CCDC88A CASTOR2 GBP5 SOD1 COL9A2 VASH2 TNFSF8 STMN1 ATAD3B PHB2 FCER1G TBX21 DMXL2 SYTL1 MLLT3 SNRNP25 BTN1A1 DRC2 HOPX LDLR MIS18A CD99L2 EFHD2 STIMATE ACER3 JCHAIN STAT5A TTC17 LY9 HLA-C SYBU TSPAN18 ARL6IP6 IFT27 GMPS APOL4 BST2 MAPK8IP3 TRAF4 H2AX SMKR1 VAMP5 CNTLN SLC25A24 ACYP2 MTSS1 MCOLN2 MOGS GAB1 GOLGA8Q BCAS3 RAB3IP DKC1 IFI44L TFR2 RHOC MND1 SNRPF ERP44 TPX2 MVD MANEA FAM241A PKP4 OASL RASGRP4 CS CRYZ SLC39A11 PSMD1 HSPB1 GOLGA3 CCDC180 ZNF550 CCDC141 CYSLTR1 DUSP6 SKP2 CHPF IARS1 NPIPB15 CCDC34 TAF4B PCED1A MCM6 FBXL8 GMPPA THOP1 WHAMM SPATA13 BEND4 GCLM MS4A1 PKIA GOLGA5 TMEM116 TIMM21 PAX5 ALDH2 CFL1 TTLL12 TPRG1 TMEM134 CIB1 CCT3 ESPL1 ESD TRAIP CCNA2 DSCC1 EXO5 SHQ1 UBL3 PKHD1L1 SSTR3 MBD5 CKAP2L TTC38 NEIL3 SCML2 SEC11C PGAM5 ACOXL IFITM2 PMAIP1 MMD SPRED1 CSGALNACT2 QPCT SERTAD3 UBN2 CCR7 NSD2 GMPR FBXW9 CCPG1 XRN1 TENT5C SACS TMEM106B POLA2 POLR1F GOT2 PDGFD ZNRF2 FDX1 TG LIG1 SURF1 STK38L PTGER2 ASCC1 COTL1 WDFY2 ABCG1 KHDC1 SSBP2 KLHL23 MIXL1 PFKFB4 NDUFV3 ZBTB4 IER5 CCNE2 SEL1L MZB1 SLC38A10 TPP1 LIAS TBC1D9 IFI35 CYB5R2 DENND2D NINJ1 PDK1 CTNNAL1 ITK HERPUD1 TTL ESYT1 ITGB5 OXCT1 MYH9 BAG2 BNIP3 ICAM3 RTP4 SETMAR MED30 GABRR2 ZNF75D GNPTG COCH DZANK1 TUBE1 GDAP1 SZT2 MYB TMEM201 ZNF215 VCL CDT1 CDK14 SSBP4 SPDL1 SGPP2 DTNBP1 RPSA LDHA TTF2 RIMS3 SLCO4C1 PPARA QPRT JARID2 TAF1D SERPINB6 COQ10A WDR43 RECQL4 UFM1 RCBTB2 DUT PPM1K PCED1B CDCA8 STPG1 NFE2L3 UBA5 LZTFL1 ZNF90 RIMKLA RFC2 DCTPP1 DCUN1D5 CYB5B STRIP2 MCU SDF2L1 MCTP2 CD79A CALCOCO1 MAN2B1 SLC29A2 MGAT1 ZNF77 CHST12 SNRPE DHRS9 NCAPD2 HADH BACH1 DDB2 HEXA HPRT1 CCDC163 ARAP2 RFWD3 SCCPDH PLAAT2 PLEKHM1 ZYG11A TYMP ZSWIM8 NAV1 HMGCS1 MMS22L FAM174A HMSD PLCL2 DAD1 TMEM117 MMP25 POLE2 NOP16 SSRP1 GTF2A1 ABHD14A RACGAP1 YIPF6 SPIRE1 CD63 FAM8A1 TNFRSF13C RILP FANCD2 SAMD9L PSMG1 PRMT1 EIF6 MYRF ACD NQO1 ARSG MLKL TICRR GINS2 RUMY4 FAAH2 YIPF1 LTB4R DENND1B PARP15 NEB CCNB2 HM13 RAD54B UTP14C RAPGEF2 SEC62 GZMH RUNX1 WDR45 CCDC86 AHCY SLC12A3 SGO2 C1R UBE2S TRIM22 NCAPG2 FBXO39 DUSP2 TRAF1 ACSL1 NEK2 SNRNP40 SPARC E2F1 CFAP20DC TCN2 HEBP1 ATOSA SLC12A6 STX5 CDKL5 L3HYPDH LDHB CTSS HSPH1 NLRP1 MIDEAS QTMAN ISG20 PRIM1 CTSO SLC2A5 NLN AGRN XIAP EPB41L2 AHSA1 FKBP4 BANF1 SLC49A4 USF1 SLC67A1 CHD1L BOLA3 ARL10 HAUS8 PSIP1 IRF1 GALNT14 MGAT2 PLD3 CD1C BTN3A3 ABCA7 UTP4 ATAD3A SEC24D TNF DYNC2I2 STAT2 GINS1 PIM2 TCP11L2 EAF2 ERC1 RGS10 DRAP1 PDSS1 TERT TMEM184B BOP1 BZW1 OTUD1 REPIN1 DDIT4 KIF13B SLC4A8 KATNA1 FCGRT TRABD2A C18orf54 NREP LCP2 SMC2 RCC2 SOS1 CENPH HLA-B PPP1R9B FASTKD4 CLMB KDELR2 PTPN23 PINK1 TMEM267 SAAL1 GLRX5 BCS1L ZNF710 TANGO6 LSM4 MCM2 APOL2 DEF8 IGLL5 SLC35F3 PTGER4 SHMT1 ICAM2 SUV39H2 SLC45A4 PFKFB2 HS2ST1 SNRPA ZSCAN18 ISYNA1 PWP2 UBE2G1 HSPG2 HES1 TCOF1 CUTA KLHL5 AK2 MXRA7 ZNF85 SLC25A42 THEM4 OSBPL3 SLC35D2 DOP1A C1QTNF6 ULK4 BLM L3MBTL3 SPATS2 DGKH LTB PHF19 UAP1 LOXL3 SPAG1 S100A10 C17orf107 HMGA1 H2BC15 ZNF275 PDCD5 ZEB2 HCFC2 DMC1 ASL CTPS1 PPP1R3B IZUMO4 THOC3 FBXO6 AHRR SNRPB EBNA1BP2 LILRB4 TMEM219 ADORA2A CCNE1 GNB3 RGS6 SYT11 SGK3 BPHL MORN2 ACYP1 SPTBN5 TRAF5 CBX1 SPACA3 BIVM EFCAB11 TRMT61A LGALS3BP CCNB1 TRMT5 GRK4 POLR3K LIMK2 STAT1 PFKP ZWILCH FBXO32 MECR GOLGA8O FLVCR1 MT1G ODF2 MCL1 MEI1 ARHGAP10 KIAA0319L FBXL17 LONP1 ZNF718 TAPBPL CDKN2D CCDC57 ESR1 THTPA TLR10 BIRC2 YIPF2 SIGLEC6 HYAL3 IFI27L1 POLR1E SNTA1 SNX33 PTK2B ZBED2 CASP10 PKIG COLGALT1 TMEM179B PPIB FBXO44 C16orf86 SIX5 LFNG FLNB RRP7A SLC43A3 HSD17B8 FAM171A1 NCAPH BHLHE41 CHDH NUP155 RAP1A SETDB2 FAAH CIT PKMYT1 OAS3 HAUS4 KLF10 NAGLU SLAMF6 ANG TNFRSF17 AURKB ABCD1 EXO1 NUDT15 ZFP69B SLBP GOSR2 FIRRM NIP7 HSDL2 CCL5 PIK3AP1 FGD4 DTX1 CABLES1 TNK2 SMAD3 CADPS2 TAS1R3 HLA-G RUSC1 BRPF3 CKAP4 WDR3 SMPD3 MYH10 RUMY1 TTC3 IL2RA EVI5L CBX3 RAPGEF5 CDK17 SANBR PARVG TNFSF10 SKA1 GPR155 SAT1 HELB AGFG2 ZNF121 POLD2 SERPINB8 RHEBL1 MFSD11 FAM117B DNAAF5 FCGR2B NCAPG SFMBT2 ENAM JMY MAN1A1 SORD TRAM1 IDUA PPID BATF PTPDC1 CSNK1E SYNM DPP4 CASP6 GMNN NUP107 CELSR1
Column: 41375_2021_1234_MOESM4_ESM.xlsx-list_of_genes-Unnamed_10
Caption: (adjusted p value ≤ 0.05, fold change ≥ 2) (Fig. 2C and Supplementary Table **S1**)  Supplementary Table S1

Genes (397): IL24 FTL DBI XAF1 TSPAN18 RRM2 TAGLN2 KIF14 SCARF1 BIRC5 SGO1 HMGB2 H2BC21 EMP1 ZNF540 MXRA7 ACAT2 CENPA UBE2C STMN1 BLM DUSP4 CORO1A DTL RHOQ RAB33A MCUB ZSCAN18 REL ARRDC2 PARP8 MOXD1 SESN1 ABCB6 ABCD2 ZNF606 DCK IL2RA MAML2 FAM13A EDA2R PPIA CD80 KIF15 IFIT3 AGMAT ALKBH2 E2F1 ABI3 H2BC5 SIGLEC6 MYC C12orf75 RPL28 AURKA BRCA1 ABCD1 CD82 TNFRSF10B DOP1A SHISA2 EBP CENPI ACTG1 PLCB2 CDKN1C UBASH3B APOL6 HCK ITGA6 TPX2 TMEM8B H2AC6 HLA-DPB1 PARP12 EPB41L1 CYFIP2 MOV10 MYLIP ABCA1 KNL1 VIM SPN KIF4A ABCG1 ABCB9 MAP3K5 FCER2 IRF8 TOP2A YIF1B RIN3 BUB1B DENND2C S1PR4 ANG CRYBG1 MYO1F MCM6 TK1 ACOXL VSIG1 HERC6 ORC1 MYL12A ACOT7 PRR11 TMSB10 IFIT5 PPIB CEP55 CCNF FADS3 TRIP13 FUT7 LGALS3BP RPLP0 H4C8 MCM2 ASF1B RAB3B CAPG CR1 CARD11 PIKFYVE SCD FGR TNFSF13B SACK1D RFC3 TPM4 RNF125 TIPE2 ANKRD42 COTL1 CHEK1 HMMR HHLA2 ZNF181 RIPOR2 DDX60 PRR5L RACK1 EXO1 DUT CD52 CENPE NCAPG INSIG1 KIF20B RABAC1 MZT2A SLC12A8 FCMR CDCA5 IL2RB MIMS2 RASGRP2 ATXN7L1 RPL13 SLC25A24 SKA1 RFTN1 FCRL1 HLA-DRA S100A10 NCAPH SH3BP1 SLC37A1 BLK DHFR DENND4C TUBA1A CENPN TRIM22 H2AX RUMY1 RUMY4 LILRA2 KIF23 BCL11A ZNF717 QPRT H3C4 CMTM3 DHCR7 HEG1 PDK1 LIMD2 MDK CENPM TUBA1B BCL2L14 FKBP1C DLGAP5 NPIPB8 HCST TLR1 C3orf70 IL32 GRK6 DTX3L VLDLR SPINT2 S1PR1 ATAD2 KIF21B TNFRSF1B DUSP6 HLA-DOA MND1 ZWILCH GTSE1 CDCA2 RUBCNL ANXA2 BMP6 OXCT2 KLHL3 SLC75A1 COL19A1 ITGA8 RASGRP1 ZNRF1 ASS1 SPACA3 FASN SIT1 PLPPR2 ADD2 SREBF1 LTK COL18A1 LPCAT3 C4B RPS2 TTK CDCA7 WDR76 C4A CD19 TCN2 SCNN1D PLAAT2 GBP2 BMP8B AGRN TSPO H2BC4 CTSH GLDC CDC20 GZMH DGKH PTTG1 LDLR GINS2 KCNQ5 TREML2 FBXO39 MLC1 LRRC2 AURKB RUMY2 FADS2 CDT1 RGS3 MTHFD2 EIF4EBP1 NHP2 HPGD CRY2 AMY2B ARHGDIB CBS PRKCB CDCA8 CLSPN ACTB MCM10 MCM4 SNX10 BUB1 NCALD SCNN1B TMSB4X PFKP CPLANE1 GPATCH11 RPL29 SPAG5 KCNMB3 PIK3CD ALOX5AP CLIC1 CYP2E1 EHD1 CR2 MCM7 CENPF ASB2 FKBP1A APOBR DSCC1 CDC45 CMTM4 NUSAP1 CYP51A1 MTSS1 ACP5 PTDSS1 RCC1 CHAF1B KIF2C S100A4 MTHFD1L SDC1 KIFC1 MELK CHAF1A FABP5 BEND4 PTPN6 HVCN1 INKA2 PEG10 ZWINT TUBA1C MTFR2 KIF11 NPIPB7 CENPO CCNB1 ANXA3 ZNF251 CEACAM1 PLEKHO1 ZNF582 BIK MID1IP1 CCNA2 BTLA FXYD5 ZBTB32 ZNF879 NDC80 BACE2 SLC43A3 NLRC3 DDX60L RFC4 LILRB4 RAPGEF4 PLK1 H1-0 FAM131A UCK2 SGO2 UBA52 LGALS1 RASA3 POU6F1 WDHD1 PTPRS NR1D2 KLF2 DEPDC1B RAD51 CAMKK1 DUSP1 NCF2 F2R FLNA CCNB2 CENPH FADS1 ARL4C KYNU G0S2 BCL7A GPRC5D ID1 MX2 ESCO2 MYB BMP8A ELOVL6 BAZ2B HIVEP3 LCK SPC25 CLCF1 TMEM106C DIAPH3 H2BC12L STIL MRPL12
Column: 41375_2021_1234_MOESM4_ESM.xlsx-list_of_genes-Unnamed_18
Caption: (adjusted p value ≤ 0.05, fold change ≥ 2) (Fig. 2C and Supplementary Table **S1**)  Supplementary Table S1

Genes (403): AGRN DUT SIGLEC6 CLIC1 STMN1 BUB1 SHISA2 FADS3 CDC20 RFC4 MAML2 CARD11 ATXN7L1 BLM GBP2 ELOVL6 S1PR1 ATAD2 CTSH PLCB2 TREML2 NUSAP1 ACACA ALKBH2 COTL1 SIT1 ZWILCH UBASH3B RPL28 VLDLR VSIG1 ZNF717 ZNF181 IFIT3 CDC45 PTDSS1 MTFR2 DDX60L CDT1 G0S2 BLK FUT7 SCD SPN IL24 KIFC1 KLF2 LIMD2 RASGRP1 CYFIP2 SGO1 CMTM3 CDCA5 PPIB CAMKK1 CENPA SLC43A3 FGR FADS2 KNL1 CENPF MZT2A EXO1 NCAPG CENPE CLCF1 PARP12 H4C8 RASGRP2 EMP1 ACOXL ALOX5AP PRKCB SGO2 ACOT7 CENPN SACK1D FAM131A MCM2 FLNA TUBA1B HCST H2BC5 TSPO MAP3K5 MYO1F ORC1 CR1 APOL6 DIAPH3 PPIA CMTM4 GINS2 ZSCAN18 CD82 MTHFD1L H2BC12L S1PR4 DBI CENPI BACE2 TMEM106C DDX60 ANXA3 IL32 WDR76 RIPOR2 UBA52 SLC12A8 HEG1 HPGD CHAF1B KIF14 RFTN1 FCMR C3orf70 ID1 MID1IP1 TNFRSF10B AGMAT INKA2 KIF23 TLR1 TTK AURKA ANKRD42 LILRA2 KMT2B CHAF1A SPINT2 IL2RB PRR5L SKA1 KIF11 NPIPB7 UCK2 PEG10 MYL12A ITGA6 ANG PFKP ACP5 BCL7A TRIM22 ACTG1 COL19A1 LGALS1 TOP2A DUSP4 RFC3 CCL4L1 S100A10 BEND4 DEPDC1B KLHL3 KIF21B FCER2 EHD1 CCNB1 KIF20B SH3BP1 KIF4A GPRC5D LGALS3BP KYNU ZBTB32 BCL2L14 AURKB ANXA2 NCALD ASS1 SESN1 GZMH MLC1 PLEKHO1 FKBP1C LDLR CENPH MCM6 EDA2R CDCA8 KIF15 PTPRS FADS1 WDHD1 OXCT2 MCM10 GPATCH11 ADD2 PIK3CD RUMY1 PRR11 CPLANE1 RNF125 CYP51A1 S100A4 BCL11A RCC1 SDC1 VIM DUSP6 BIK CD19 POU6F1 EIF4EBP1 UBE2C RPLP0 CCL4L2 RAPGEF4 SNX10 BRCA1 GTSE1 TMEM8B MYC RAD51 DOP1A DHFR CDCA2 H2AX SLC25A24 MOV10 HLA-DRA ASF1B LPCAT3 MCM7 HVCN1 NDC80 MDK ZNF540 H1-0 TPX2 UHRF1 C4A RIN3 HERC6 IRF8 CCL3 BTLA MXRA7 CCNB2 DGKH C4B LCK MYLIP RAB33A RUMY2 CCNA2 MTSS1 STIL YIF1B CCL3L1 PTPN6 DENND2C MT-CO3 QPRT CHEK1 CD52 PLK1 BAZ2B ZNRF1 ASB2 H3C4 FBXO39 HCK RHOQ DUSP1 ZNF879 DSCC1 IFIT5 ZNF606 EPB41L1 CDCA7 FTL NCF2 FASN ARHGDIB FAM13A ZWINT HMMR APOBR HLA-DPB1 F2R TRIP13 FABP5 BUB1B SPAG5 CENPM HLA-DOA CD80 ZNF582 KCNMB3 CCNF DTL HIVEP3 CORO1A SPC25 KIF2C LTK RPL13 ABI3 TSPAN18 ABCA1 TK1 ARL4C C12orf75 BMP8B MRPL12 HMGB2 ITGA8 DCK NHP2 NR1D2 ACTB NPIPB8 FKBP1A MIMS2 TMSB10 ABCB9 PTTG1 CR2 NLRC3 GLDC MND1 PDK1 MTHFD2 IL2RA RUMY4 BMP8A CENPO SCNN1B RUBCNL DHCR7 CRY2 ACAT2 RABAC1 SPACA3 DLGAP5 PARP8 TMSB4X KCNQ5 CLSPN RACK1 TUBA1C NCAPH PLAAT2 DENND4C ABCG1 ESCO2 BIRC5 HHLA2 SREBF1 RGS3 CAPG RPL29 MCM4 FCRL1 CBS ABCD2 ABCD1 EBP PIKFYVE MOXD1 TNFSF13B TNFRSF1B XAF1 TAGLN2 MELK COL18A1 SCNN1D AMY2B LRRC2 H2BC21 TUBA1A FXYD5 CEP55 RASA3 ABCB6 MYB SLC75A1 RAB3B SCARF1 DTX3L CDKN1C CCL4 CYP2E1 H2AC6 MX2 ARRDC2 TIPE2 GRK6 INSIG1 LILRB4 MCUB E2F1 ZNF251 TCN2 REL BMP6 RPS2 TPM4 SLC37A1 CEACAM1 RRM2
Column: 41375_2021_1234_MOESM4_ESM.xlsx-list_of_genes-Unnamed_19
Caption: (adjusted p value ≤ 0.05, fold change ≥ 2) (Fig. 2C and Supplementary Table **S1**)  Supplementary Table S1

Paper: PMC8102200 (part 3 of 6)
